Paper: PMC11161746 (part 2 of 4)
Gene lists read by software from the paper's tables and supplementary files (Rummagene). Names were converted to human gene symbols, whatever the organism studied; row order is not kept.

Column: pnas.2315363121.sd02.xlsx-DEP_FC1_5_FDR0_05-Genes
Genes (1814): PHLPP1 IDUA PDSS1 KIF15 LYST PM20D2 CCNYL1 MGAT4B ZC3HAV1 SCD5 MZB1 ODC1 ALB LACTB2 CXCR3 MKNK1 ARSA CD68 TBC1D13 KLHL12 CAND2 FBXW5 EFNB1 BAX GPA33 BIRC3 TAP1 ZNF692 SNIP1 ZBTB17 SMPD1 TAGAP TMEM129 S100A10 TNFSF11 CD99L2 CCR7 TMEM126B DGKE SLAMF6 IKZF4 PTCD2 CD200 DTX3L IL1RN FHIT EIF4A3 CDK5RAP1 COQ2 RAD54B RTN4IP1 PLAGL1 KIF23 HPRT1 TAFAZZIN MELK ZNF597 CLEC2B CRIPT ANAPC7 SARM1 CNNM4 NEIL1 EPSTI1 ATF3 NCOA4 GLRX2 GFER PKIA PLPP1 EDC4 GGACT CPNE8 CASP8AP2 GNL1 SMDT1 LGALS3 TRIM28 TCAF2 GUF1 TMEM120A NUMBL B4GALT4 SSX2IP MT2A ANKDD1A AEBP1 ZNF277 POM121 ATAD5 NAGLU ATP5IF1 HDAC7 RNF214 ARHGAP31 ARL4C WASF1 CENPH USP22 CLTA PRICKLE3 ZFYVE21 SFI1 TUBA3C SPG11 GBP5 DLGAP5 PSMA8 NUDT7 AKIP1 NKTR NLRX1 FURIN FBXL8 LLGL2 FBXL18 NABP1 SARS2 DNAJC17 SSB BIRC5 DOCK7 TRABD2A ADARB1 CKS1B SRBD1 BRCA2 OSBPL7 FNDC3B LGALS3BP SPRING1 CAV1 ACAD11 UBXN6 NARS2 MTERF3 EHHADH RPGRIP1L ANGEL1 STXBP4 MRM2 FLNB SLC7A11 GFOD2 CFDP1 BCOR LRRC58 ZC3H10 NAPRT HK2 TFAM IL18R1 XCL1 ARL3 MRPS31 POLR1C ALDOC TNFRSF1B POLE2 PLK1 ZNF624 GOLIM4 RAB3A RGS3 RGS16 RFWD3 ULK3 NEBL RTKN ITFG2 CCDC71 CRIM1 BCL2L12 YKT6 FDXR DUSP2 RBIS ORMDL3 SLC6A6 POLQ TMEM94 CTLA4 SLC4A7 LPL CERK INTS2 IKZF3 AARS1 DPYSL2 PCNA C15orf61 CEP290 CYB5R2 MFF PLSCR1 TRPT1 SCAPER SARAF KLHDC3 TANGO6 GPR183 PPP1R3D QTRT1 NEK6 TXNIP VOPP1 CPM HDGFL3 PDP1 ADGRA3 TMEM135 CLK1 VPS51 AKAP13 EARS2 ATXN1 STXBP5 S100A6 JOSD2 ITGA1 DNAJC15 ZNF14 MAST3 BCL6 SNAI1 TESPA1 MTG2 CLASP1 FRY ZNF490 NDC1 CDCA5 COX10 SRGAP3 H1-10 FANCI MCRIP2 DOK4 TNS3 LTA DCXR ARFGAP1 SLC39A11 CCDC71L AHR PPP2R3B FRMD8 WDR54 PCGF1 ANKRD40 R3HCC1 PRKCH SLC25A28 ATR CEP295 FTH1 ARHGEF16 SLC27A2 SLC39A1 HEATR5A TMEM39A MYO1B TLCD3A SAMHD1 IRF7 METAP1D BORA ABHD15 RIC8B SPAG5 ATP11C DNAJC9 S1PR4 WIPI2 CTSA IGFLR1 FOS ZNF700 DENND4B ETV6 NRIP3 METTL26 GTF3C6 CMC1 CLEC2D CDIPT DAP3 TIMM21 SUGT1 POLL KDM8 BHLHE40 FLNA ZNF563 SSH2 WRN PLEKHO2 PRRT3 MAST2 LAMA2 NUDT16L1 IVNS1ABP MYEF2 LGALS9 ELOF1 QSOX2 VASP EAF2 UBE2J1 GSTA4 LIPE ERGIC3 SERPINE1 TRMT13 GALM HLTF G0S2 BLTP2 LRRC41 KBTBD8 PNPLA2 APC AURKA STARD5 JAG2 DYM MORC4 DPYD MRPS35 CDC73 ACSL4 IFT74 C9orf85 ZNF551 LRRC57 PRORP CSF1 NAXD VAPB LGALS1 PDK1 RBFOX2 P2RY10 MND1 BSCL2 ZNF74 ZGPAT CLIC4 CBX1 TP53 METTL5 TXNL4B ATP6V0C DHX32 FAM76B PPP1R12C SBNO1 PFKM CHKA CASP9 WRNIP1 ZMYM4 SH2D3C PAQR7 DUSP4 YWHAQ GPT2 ZBTB32 SNX33 NAPSA PEMT TFEB PALB2 MACF1 KCNA3 GSDME RPS6KA5 HTATSF1 STAT1 HEATR6 NSL1 IFT122 CARMIL1 GRAMD2B UNC119 NSRP1 NFATC2 DNAJC12 ASB7 CEACAM1 RETREG1 SLC2A1 CCDC14 SENP2 CDC27 CD247 ALG11 IER5 CEP20 MRPS10 DDX49 XIRP1 SLC61A1 TFB1M EXTL2 TRMT61B PHF19 CHPF PDP2 COA5 KBTBD6 PLIN2 ST6GAL1 ZCRB1 GLA KIF20B PDK3 MTFR1L POLR1D CENPT RNF4 TNFRSF4 TRIM14 ACAP3 SLAIN1 PIGB HMGXB4 DTD1 RPUSD4 ADAP1 TAMALIN SKA3 GAA RGPD5 SIMC1 CCDC22 SNX30 GNB1L CKAP2L ETS1 APOBEC3F NLK LMF2 BNIP3 CXXC1 TCEA2 PRICKLE1 CLDND1 SLC30A1 MEF2A DHRS3 NAGPA SLC39A10 SETD7 CSPP1 MAST4 ITPR1 KIF5C ARV1 MARCHF7 COMMD6 NUSAP1 MAP1S ABHD5 POGLUT1 FKBP1A TRAF3IP2 CBS NR2C2AP NIBAN2 TCTN3 MRPL30 KSR1 PPP1R10 C12orf60 PCED1B MFNG AK4 CCDC61 UBE3D TRPV2 STX3 H2AC11 PRR14L KIF20A CD37 CD83 ZNF691 R3HDM1 MYL6B PPP2R3C BRD9 C2CD3 CTSZ MSANTD4 RHOB ATRAID UBAC2 TMA7 TACO1 AKIRIN2 JUN TAF13 CLDN11 NUB1 TMEM209 CLYBL AKNA AMOTL1 CPEB2 TBC1D5 BCL2L11 FLG CDK9 NCOA7 RBL1 FAF2 KBTBD7 SAXO6 TSEN2 TYK2 KIAA0319L KDM4B UHMK1 TMEM102 WARS1 APOOL NFATC2IP SKA2 FBXO6 HIF1A GLT8D1 RAB32 TRAF1 ABHD3 ZFAND3 ASB2 ALKBH1 PPBP RNASE4 APP INTS7 CHIC2 ERGIC2 PROSER3 JMY LAPTM4B NXT2 STING1 BBS7 BNIP3L BARD1 GRAMD1A TOE1 SLC17A5 IL4R SLC25A13 PRR3 DGAT1 SH2D4A KMT2B TAF6L ADA2 GRB7 STRIP2 BCL7C PMM2 NDRG1 LIMA1 EEA1 GSTZ1 LRCH3 SIRT2 R3HCC1L ALG8 ZSCAN18 PF4 YIPF6 TOX MARF1 PKNOX1 GLCCI1 DDIT4 MDM4 ESPL1 FASTKD3 ACOT1 FHL2 FBRSL1 DIPK1A GGNBP2 SLC52A2 ZFYVE1 C1GALT1C1 DOK2 UBXN2B CD151 MAP4K5 DYNC2LI1 CCDC186 H1-1 ZNF7 ANAPC16 ARMCX6 WDR4 TIMM8B CHST11 LYPLA2 IGSF8 MID1IP1 RIT1 UEVLD VPS37B METTL15 MAPKBP1 FBLN7 GINS1 SLC25A10 DNMT3B ASXL2 BORCS7 OXNAD1 COX6A1 FAM168A TPGS2 MRFAP1 F10 NOL4L BTG3 LARS2 TMEM59 CROT IL2RA BET1L KIF1C NSD2 ZC3HAV1L SCARF1 AMPD2 SCARB1 CCNE2 GIMAP4 MIER2 RNF187 MPST AKR1B1 LTB APOL2 IPPK KMT5B RPTOR RAPH1 TRIM38 FOXN3 LPP FAS ABCD1 UBE2E2 CYP27B1 FAH NAPA ID2 TM9SF1 MPZL1 EPHB6 H1-0 GSTM3 BRCC3 DAG1 XPNPEP3 ATF7IP2 KPNA2 KIF21A CLPTM1L EHBP1L1 DLG1 AURKB FAM53C CDT1 PAICS SLC25A16 CD79B AAMP NDFIP1 G6PC3 ARL6IP1 SETD1B CEP85 BLVRA ZNF616 FADS1 HIVEP1 NET1 ZC3H12C PFKFB4 FKBP14 SACM1L MBOAT2 CENPI GPHRA SNX13 ZNF518A ZNF740 PML ABHD18 GALNT6 COL6A2 CENPE MTMR3 ISG20 RYBP DNA2 RUFY3 ZHX3 RORC CCDC77 MTPN FAM221A SAPCD2 ITGB7 ARID4A MMS22L MAP4K4 PTPN12 TUBB4A DPCD CKB PRIM1 CWC22 TMEM204 CTIF PPP1R16B SEPHS2 GBP2 PECAM1 MBTPS1 E2F3 ABHD8 TRIP10 B3GAT3 ATAT1 TMEM177 MANBA SYTL1 RNF8 CTBP1 SPRY1 TIGD5 PLXNA1 FTL INIP CARD11 COMMD1 GZMM AAAS ZBTB10 TBL2 COMMD10 ZNF672 FAM110A NDE1 SULT1B1 TBC1D31 ELAPOR1 FBXL6 SRXN1 NT5DC2 ADAT3 HMGB2 APOBEC3C ALAD PTPN14 LIX1L CASKIN2 PTMS ZSCAN29 LRP8 CKAP2 SYP COA4 SERINC3 CSGALNACT2 KATNAL1 GEMIN6 BCAR1 TMEM263 ANKRD16 GPR180 PHLDB2 FAM43A ZC3H12A INTS6L WDR73 CD93 TM2D1 TMTC3 ZNF408 RARS2 TECPR2 RBM15 PRADC1 CACTIN ESRP2 G2E3 RBBP5 NAPB NHS SPOCK2 SMIM12 ABTB3 CFAP36 ADAM15 CFAP418 FUZ NEU1 CCNF RINL MBTPS2 ATP6V1G1 NT5DC1 DYNLL1 DMAC1 FANCM STAU2 CHPT1 FADS2 DDX60 MANEA RAB33A GTPBP10 RAB9B CCR4 EXOC6B FLAD1 DUS2 PCK2 NIPAL3 MINPP1 AP5Z1 RNFT1 TTC39B EXOC1 MYO1E PRDM15 E2F8 NRP2 APOBEC3G ANXA1 ANKZF1 APBA3 CNOT8 ATG2A RECK ASNSD1 ZNF777 INCENP ADAM19 CALM1 ST3GAL1 CDCA4 WDR45 BTD UIMC1 SON CD28 IKBIP ZBTB7B MTMR4 NFX1 TRIM41 INSIG2 TADA2A NISCH ZNF16 IFT46 OBI1 AVL9 MPHOSPH9 ZNF8 ZNF224 NME7 CCDC50 TNFRSF1A EBI3 HMBS MAGEF1 QRSL1 PTPN18 RPUSD3 SIL1 ENG MRPS33 NT5C3B POT1 RUNX2 APOBEC3B OPLAH ATP6AP2 IRF5 CHST14 WDR53 SPG7 UAP1L1 SRD5A3 DDX24 CETN3 ROR1 ZFPM1 STXBP1 FSAF1 PARP16 ZBTB9 ZCCHC7 SNRNP48 TFRC PPP1R3E EIF4EBP1 CCS APLP2 DNAJC18 KIT HARS2 LDLR CCNT1 ZNF124 RTTN GCH1 MCRIP1 MMACHC SPTY2D1 DTWD2 DMAC2 SLC35F2 C5orf22 P4HA2 CFL1 INSR GORAB TACC3 RAB13 DPY19L1 SMIM8 ARMCX5 NBR1 BAIAP2 DNMT3A PDCD1 PTP4A3 AFAP1 PPP1R35 BRCA1 COP1 CEND1 ZNF302 NR4A3 VRK1 LSM11 CBFA2T2 PLOD1 BTBD2 PINX1 ZMYND19 BABAM2 CUTA JPH1 ZDHHC18 USPL1 ENTPD4 ZNF655 ARHGAP10 UBE2J2 GALE SYT11 PAAF1 AIFM2 EXOC3 IGSF3 DALRD3 PHLDA1 YAE1 IQCB1 FBXL12 PIM2 MIB2 SGO2 SLC25A32 QTGAL NUDT12 DPH2 LDLRAD4 SLC35A2 POC5 NDN APOBEC3D AKAP10 XXYLT1 PSMD2 RAB20 ANKRA2 ZNF622 UHRF2 VDR FAM185A DAPK1 AGGF1 WDR35 EPHX1 FOXA1 TMEM183A FNIP1 BSG MYH10 HEMK1 KDM4D ZFAND6 EPM2AIP1 KLHL17 RCCD1 INPP5K TROAP B4GALT7 NFAT5 BCL2L1 ARHGEF3 PPTC7 ASB6 RAB11FIP5 CD58 CCNA2 ZFP64 PHACTR2 ANKRD46 ZNF136 AFM FICD KCNQ5 CCDC93 EIF1AX CST7 KIFC1 KDM4C BSDC1 BID CDCA7 FSCN1 UROS TMSB10 ALKBH6 PCCB SLX4IP NGLY1 METTL8 CDIN1 ZDHHC6 PRMT3 CTDSP2 MINDY2 HP USP13 TRAF5 MAFF MTR NRIP1 AMMECR1 UQCC2 F12 LGMN FAR2 CDKN1A EXOC4 CBR1 LAIR1 ARMC9 LIF FER PDK2 D2HGDH HAPSTR1 KDM6B TRMT112 RAD51D GINS3 MAP7D3 MRM1 SASH3 FDFT1 GBP7 RRP8 PON2 SELENOI PLEKHG2 PLA2G12A ELL HJURP AP3S2 PPID ZNF688 N4BP1 HMCN2 N4BP2L1 UBE2C ITPRIPL2 MRPL42 BRIP1 ANK1 CCL20 DSN1 GPATCH3 UBASH3B DTWD1 SPR IRF2 MAP3K3 NSD1 IL1A CRADD ENTR1 CYBA CD40LG TMEM165 EHBP1 TOR4A PARP10 GATC VPS35L RASSF7 COMMD4 DPP4 RPL39 SLC4A1AP N4BP2L2 ISG15 ZMYM6 TUBB2A UQCC4 RSAD1 SLC25A38 NPHP4 GALNT1 TNFRSF18 MTO1 GCA ITIH3 GTSE1 PTRHD1 CTSL PHKA1 WDR47 NQO1 BMPR2 MMADHC SLC9A1 PIBF1 LENG9 DPP7 LARP4 POLE4 RGCC NME6 MTSS1 CCL5 RANBP6 DNAJA3 RNF19A RHEB TNIP1 AP5B1 KIAA0586 MDFIC CRTAP SLC7A1 PDE7A TTC8 IFT43 NXF1 SLC16A3 RABL3 ABAT OMA1 NFATC1 CHFR BATF3 FAAP100 EVI2A CMBL TCEAL4 COPG2 CASS4 TNIP3 SUOX PCBD1 ZFP36L2 UBFD1 KIAA1671 MYC MRPS24 PCDH12 NUP35 ZC4H2 SMTN WDR62 POLK UBE2S PLA2G15 LARP7 PTGS2 IGFBP2 PARVB PPFIBP2 SDCCAG8 ZNF234 SLC25A39 ITM2B MLH3 IFT52 S100P ZCCHC9 SEMA4D KIF2C MT1X ZNF747 PHLDA3 DIXDC1 POR OGFOD2 KLF3 POC1A ZDHHC12 ITFG1 DENND6A DUSP22 FANCD2 MKNK2 LONP2 TNRC6B USP20 MTRF1 IL32 KCNN4 CAT SH3PXD2B ATP6AP1 WDR81 FAM234A P3H1 SLC25A40 MARCKSL1 ATPSCKMT SLC1A4 ZNF644 ZNF552 PTPRJ TAP2 CCNE1 DDT PLPP6 RASGRP4 NT5E COL6A1 SUB1 SPINT1 LYRM2 TERF2IP TVP23C SAFB2 PTCD3 EIF2AK4 NXT1 SIT1 MOB3A E2F5 PSAT1 P4HA1 IREB2 KATNIP EME1 DFFA TRMT1 CHURC1 TUT7 GNB4 MTFMT BTBD9 ZNF878 MTIF2 HMGN4 LIMK1 USP6NL FBXL17 GOLM2 SLC12A9 LAMP1 SNX14 ABCB11 TOR1AIP2 CDK2 REEP3 AK3 ZNF451 TP53I11 PBK POGLUT3 POLR3G ZNF146 CDIP1 SLC38A10 PJA2 RNF19B CARD9 DCAF6 USF1 TMEM223 RAI14 RBM3 H1-5 CKAP5 TANC1 NUDT8 NAP1L5 GMNN SMIM26 TMEM87B PTOV1 TFAP4 TF PI4K2B IRF2BPL UNC45A EXOC6 ZNF395 SPICE1 RPS6KB1 ELP4 BACH2 ARHGAP18 EXOC2 SPATS2 ZNF586 MICU2 MAP7 DNAJB4 MOB2 PERP GRIPAP1 PDE4D TM2D2 PARN GRAMD1B YTHDC2 SPRYD7 SIVA1 SPAG1 CHMP1B WEE1 LIAS DCAF10 TIAM1 RBM4 DHRS1 LIN9 ARHGEF40 FBXO34 HNRNPAB SSTR3 RGS1 BPGM FASTKD1 MAML2 DDHD1 ZNF629 OAT CYB5A HSPB1 SPIN2A TNFRSF9 HSD17B4 MFSD6 KCTD13 TMA16 PRC1 ALKBH7 ITGA4 SMG6 FLI1 AFG1L GOLM1 REV3L POC1B RTEL1 CARD16 IFITM2 USP38 CALCOCO2 TWSG1 FIZ1 CDCA2 CHST3 TTYH3 SEC61A2 ASMTL PCLAF CDC37 GSE1 PHTF2 PIP4K2C MTERF1 CDCA8 RMDN3 AP5S1 DBR1 DPH5 ACSL6 ICAM1 MICB LRPAP1 RBM33 HPGDS FAM111B B3GALNT1 PROSER2 GLUL FAM3C DOP1A SHPRH CRTC1 HMGN1 SEC22A SV2A HEG1 GNB5 ARNT TAF7 STAT4 LLGL1 YY1AP1 MCOLN1 ZSWIM1 DBN1 GKAP1 NAA80 NPRL3 SLA ZNF609 SH3YL1 SLF1 CEP78 NRBP2 UCP2 PHLDA2 SDHAF1 TTC19 ECT2 FBXL4 ZSCAN20 MCM9 TRIM5 GOLGA1 STAMBPL1 CITED2 ATG4C VWA5A TP53BP2 AGAP3 AHI1 ABCC1 RPS6KB2 ERAL1 KLHL15 RASSF1 ANKRD39 NVL C9orf78 PALM2AKAP2 SFT2D3 RNF169 IFIT3 ALDH1B1 SLC2A4 RSRP1 COMMD5 UQCR10 MARCKS ZNF689 PDSS2 NIBAN1 MTHFD1L IQGAP3 RPL22L1 HEXIM1 INA SDF2 CCDC138 PRIMPOL ELK4 GPX1 CD9 TTF2 STAP2 BLZF1 LAT FBXO21 SIRT1 CDCP1 ITGAE PLA2G4A CCL22 MRPL46 CHCHD5 PKP2 SBNO2 MAP9 CREBZF APH1B NPTX1 ZSWIM3 FHOD1 CMPK2 H2AX SRFBP1 MRFAP1L1 ZNF316 HSD17B10 GNAO1 PIGO ACSL3 ALKBH3 NUP205 MRPL3 VCPIP1 ACACA TIMMDC1 TMEM62 RNF146 ZNF160 TAX1BP3 RBPJ EMB HAPLN3 BST2 GPATCH2 RNASEL ABCB1 KXD1 PRELID1 PMS1 MTHFD2 THG1L TPM3 GPR155 CTNS AFMID LRRC20 ZDHHC21 IFNG PKP4 CCDC73 NAGK CENPK RIOK3 MFGE8 SESN2 DHPS METTL1 CDK11B B3GNT2 CDC25B RBM41 NEFH LITAF TNFSF8 QPCT CTNNAL1 HPSE CERT1 CKAP4 FARSB ZCCHC4 PROCR VANGL1 BLTP1 TRIM13 GET3 OSGEPL1 TOX2 IFIT2 ATP9B SLC22A5 ABRAXAS2 ATP6V0A1 SDHAF3 GMPR TGFBR1 HSPA4L TMUB2 RAP1GDS1 SPATS2L HVCN1 PTPN22 ZNF557 PGAP6 MYO1D TRIM62 SLC23A2 TNFSF14 DDAH2 COX15 PLEC MTFR2 MFSD1 SOD2 CYP1B1 BUD23 ISYNA1 ANO10 ADCY3 MICAL2 MTHFD1 PMS2 GZMB GBA2 PRAG1 CBX4 DDX28 NCOR2 VSIR KIAA0753 SORD SPECC1 NFU1 RASGRP1 TICRR CDC34 SORL1 KIF26B PFAS GDI1 DLG3 ERN1 CEP41 GRSF1 DUS1L FBXO44 PIK3R3 SPA17 DSP USP53 DYNLL2 SERPINB6 PITHD1 FAM3A ANKRD34A NTAQ1 MANBAL WHAMM GATB EEF1D CLK2 MSRB2 GK NFE2L2 TNF TBCC TNK2 ZNF280D DNM2 MTA3 IL21R ERICH1 LAPTM5 DZIP3 PACSIN3 CRY2 CD70 HLA-F CTPS2 ATAD3B KLHL21 PABPC4 ATG14 HIGD2A PAWR TEDC2 RXYLT1 TRUB1 UBE2V2 LIMD2 EIF4G3 SLC39A14 RCN1 ZNF518B NEK1 SHF EEIG1 WDR26 TK1 KIF7 MITD1 TSTD1 TIAM2 CFAP97 RNF121 HBEGF ZNF184 WDSUB1 SLC25A25 GGA1 ECH1 KIAA1328 TSTD2 RBBP8 HPCAL1 PROZ TRAPPC6A IFFO1 SLC38A2 DNAJB1 ZDHHC17 SDC4 CCDC18 MFAP3 SIRT7 ZFYVE16 PCDHB5 FOXRED2 CDC20 MAN2B2 DUSP3 CEP72 FOXP3 COL6A3 CAPN5 NPTN IFNGR1 CDC25A SIN3B DNAJC16 MOV10 THADA ADAM9 ASRGL1 EMG1 EIPR1 CDKN1B NDUFAF1 GLE1 EPPK1 CENATAC HSPE1 CASP10 CSRNP1 RECQL4 MAPK1 SNX20 UBE2Q1 CEP164 CSRP2 EIF2B2 GFUS CPD PLCB4 CFLAR DNAJB14 ADAM8 CENPN FDXACB1 RASGRP2 NARF MYADM PLEKHG4 IL6ST MCAM NUDT22 REEP2 PNMA1 SOX4 INTS8 STK32C GEN1 ARF1 MRPS27 ABCG1 HDAC5 RILPL1 CASK POU2F2 ATP5MF FSD1L ZNF574 DYRK1B XRCC4 TMEM9 NTMT1 HSPA1A IRF8 IFT27 WWOX COX19 MAPKAPK5 RBM23 TTC31 TSPYL2 TBX21 TGFBRAP1 TM9SF4 ATL1 UBE2T SLFN5 SH2D2A DIS3L2 GLIPR2 BORCS5 TST PNP IL4I1

Column: pnas.2315363121.sd02.xlsx-Upstream_regulators-Upstream_Regulator
Genes (147): TNFRSF21 CCR2 CD28 CDC42 TNFSF15 MTOR KDM4B NAE1 NFAT5 INPP5D PKM RNF138 CD3E CLUH IL5 SIRT3 HLX PML IL3 COMMD1 ABL1 BRD4 IGFBP3 TWIST2 STING1 HSPB8 PRKCQ INSIG1 TRPC1 MBTD1 GLI2 MAPK9 IL15 BCL3 JAG2 NF2 IL17C HEMK2 IL18 NOTCH1 ZBTB33 ICOS HNRNPAB TIMP1 PIK3CG ILF3 GLI3 GPS2 KLF6 KMT2D SERPINE2 CD40 ERN1 HSP90AA1 TGFBR2 AKT2 CHRNA1 XRCC6 ELOVL5 ORAI1 EPCAM ITK MASTL TNFSF13B NUPR1 BTRC CD53 ATG5 CYB561A3 IL4 SKIC2 EIF2AK2 NTRK3 ULBP1 IKZF1 CD40LG RANBP9 PAX5 TRAF2 CCNE1 GTF2I TSC1 SCAP AKT1 MYD88 PLCG2 CASP4 BRD2 TNF NKX2-3 CD44 S100A9 SPARC IL32 COPS5 MAP2K6 CDK12 MXI1 RUNX3 HES1 TRIM24 LATS2 REL TBK1 ITCH CKAP2L STAT3 CLIC4 TNFSF14 IL1B IKZF2 ALDH2 FOXP3 CCNK TNFRSF10A RBPJ SUPT20H TNFSF4 GCG PARK7 MOG SUPT16H HIVEP1 TLR2 RNASEH2B HIF1AN STAG2 CASP1 STEAP3 SREBF1 EIF3E OSCAR RPL22 PARP2 RXRB NR3C1 TYROBP IRF2 IRAK4 TP73 STAT6 NELFB TCF3 MIF SLC40A1 YY1 TNFSF13

Column: pnas.2315363121.sd03.xlsx-L1_24-Unnamed_1; pnas.2315363121.sd03.xlsx-L1_24-Unnamed_26; pnas.2315363121.sd03.xlsx-L1_24-Unnamed_27
Genes (107): TACC1 ADAMTSL5 GEMIN8 TBC1D30 CD28 MARCO MMP13 C1GALT1 TAF1B FLRT3 CNPY1 WDR7 TERF1 TRPS1 APCDD1L KRT81 LINC02210-CRHR1 PTTG1 ETV4 GPAM CEACAM18 PRRG3 AREG ZNF697 CEP135 FGL2 SLC6A12 NIPBL ZC3H12C PPT1 CA6 ALPP GP1BA ARSJ CAMK4 SAMD14 TSPAN9 DMD BASP1 ALPL STK33 CLIC3 CLEC17A PLCL1 BUB3 ISCU ITGA11 ARPP19 GNGT2 GOLGA6D SLC28A3 HHIPL1 PPP1R1C ARMH4 FBXW2 GM2A ADCK1 CHD7 DCAF5 CFAP74 KAZN ARHGAP15 S100A7 RBBP6 NOS1AP DPP4 MICAL2 FNDC3A CSF2 SS18L1 PDE3A R3HDM2 MLLT3 C1QTNF7 BPGM TRIM29 BRINP2 FAM135B SLC1A3 SLC27A6 TAOK3 ADGRL4 SGPP1 PMCH SLC46A2 ANGPTL1 MND1 ARHGEF10L KCNJ1 BMP2K ARHGAP27 INVS RPL19 FAM13A TMEM154 CAMKMT CYTH4 AQP9 TECTA COBL ALKAL1 AGR3 ARAP2 FHL1 DDX10 BPNT2 SHOX2

Column: pnas.2315363121.sd03.xlsx-L1_72-Unnamed_1; pnas.2315363121.sd03.xlsx-L1_72-Unnamed_26; pnas.2315363121.sd03.xlsx-L1_72-Unnamed_27
Genes (213): SLC9A4 SERPINA1 KIDINS220 SSTR4 OSTF1 NPAS3 LTBP1 ADARB1 HMGCR ILDR2 KBTBD7 FAM76B SHC4 PARD3 PIK3R1 MGAT5 NAT10 PLPP5 MAP4K4 ELOVL6 KDM7A DIO3 XCL1 HHAT FOXP1 ARID5B IQGAP2 GYPA GCNT4 MMAA TXNL1 PRDM1 CAPZB STC2 XRCC5 FHL2 CORO6 COL13A1 SEPTIN4 WDR48 FEM1C GON4L CIB3 SYNE1 NXPE3 UGP2 CEACAM21 FBXO34 ESM1 PDZRN4 C9orf57 UBR2 TTLL11 THEMIS SLC24A2 CD226 DYM INPP5F SC5D CEP83 TEX101 TMEM245 AKAP7 EPC1 LAMC2 BPIFB4 ZNF280B RALA MEOX1 LMTK3 LRP2BP PEX2 MEMO1 RTKN2 SPEF2 CPLX2 ACAA2 RPP38 ARHGEF6 MNS1 SH3KBP1 SGPP1 LATS1 NECTIN3 TWIST1 AIG1 MECOM C1orf159 INPP4B SEM1 METAP2 FABP12 PGM1 CCDC66 BCAT1 TMPRSS5 TFAM TMCC1 MAPK6 KCNK5 PRR5L TIAM2 TRAK2 AGGF1 CALHM3 RPA4 CUEDC1 P2RY1 SMNDC1 CCDC71L PPP1R1C ATXN2 NEIL3 RAB18 LMNTD1 MLLT10 TM9SF3 NIBAN1 HBS1L MAP3K4 DNAJC12 LAT KLRD1 CSNK2A1 TC2N SLAMF6 JARID2 AUTS2 PSMA6 C1QTNF7 ZNF292 CHST2 TNFSF18 GPCPD1 TEX13D DNAJC19 ADTRP HK2 WSB2 CD164 ATP8B4 HSPA8 ZNF267 RAB43 DDX4 NABP1 KIF2A NEK7 EGF ZC3H12C NCF2 PRLR DNMT3A IL20RA MPP1 PON2 GCNT1 FNIP1 MCF2L2 DUSP16 ZNF875 RBPMS ATP5MG SH2D4A ZNF506 PKD2L1 ISM1 NDFIP1 PDE4D RAPH1 RASGEF1B ZNF578 HRH1 PTPRE ELK3 PGLYRP4 CBLB EYA2 ZNF532 FASLG SCARB1 PRDM2 MAST4 ULK4 TMEM138 TSLIG3B S100Z TBC1D14 DLG1 GRM2 ITGBL1 MSR1 SYNE2 CTCFL MDM2 PCDH10 TNIP3 DDX10 PDK4 BUB3 PPP2R5A POGZ IDI1 ABCC12 IL1A CTTN ATG7 ZNF365 YTHDC2 KRAS TNRC6B DNAJC18 WDR36

Column: pnas.2315363121.sd03.xlsx-L2_24-Unnamed_1; pnas.2315363121.sd03.xlsx-L2_24-Unnamed_27
Genes (591): PAG1 CHRM3 LRBA ABTB3 STAU2 LAMC1 STRA8 TLR5 TNKS C5orf58 GABARAPL2 PRKAR1A CRB1 GJA10 ZFPM2 TMEM87B TENT5A SKAP1 ITPR1 IL21 PTPRO NOL10 REV1 DYRK1A DSTYK ARHGAP32 ARHGAP21 HLA-G CALCRL ERN1 ABHD17C ST14 IPMK PGM2L1 NOL4L FGD4 CPED1 IL19 RAB31 CRYBG2 ARHGAP27 CLPSL2 UBAC1 TEX9 POLR2D MCOLN2 JAK1 NEMP1 DNALI1 EPHA10 LSR STAM SCYL1 SEPTIN9 MAST4 CCR4 LRRFIP1 SFTPA2 SYNPO2 ZBTB24 HECTD1 FAM9C MICAL2 HSPG2 BTLA C3orf18 PPP2R2B PEX2 F11R SLC7A6 MAP3K13 MAP3K19 NABP1 OTUD7B UGP2 CABIN1 STK38 XIAP STAT3 PHF11 HIVEP2 GPBP1 MICU1 ITLN2 SCFD2 SRP19 KCTD12 LMX1B FBXL22 NME4 ITGAE ZC3H12C BAIAP2L1 CTLA4 ARG2 SYNJ2BP-COX16 TMEM67 PKIA TMC4 MCF2L2 ISCU RASGEF1B CLDN1 UBR4 GJC2 SCN3B IQANK1 HMHB1 UCP3 RAB27A ANKRD13A FOXO1 CNOT2 MTX2 KCNK5 GIP GNAI1 ITGA4 EID3 CELF2 GGTLC2 BCL2L14 PRPF40A TMEM156 CSF2 MTMR2 VCX3A SIPA1L1 GK MEF2C KAT6B FCRL3 OR1F1 HEPACAM2 ITIH6 PRTFDC1 UVSSA KIF23 PLCL1 PLS3 FCRL2 ARHGEF18 FAM234A NUDCD1 PTPRR SPOCK2 LARP1 ADAP1 OGFRL1 NOX4 FRMD4A CDK2AP1 GXYLT1 TAPT1 HMGCS1 TNFAIP8 SLC2A9 KCNJ15 TM4SF20 PPP1R1C INHBA ZFAND3 LRRN3 NEGR1 PDE4B KCNN4 HERPUD2 ARID1A GZMK WDR1 NUFIP1 ENPEP GRM2 MAP1A CSGALNACT1 HTT BANK1 HSH2D PFDN1 ZBTB10 CAMSAP1 PRPF40B EEIG1 LAMC2 RASAL1 POLE4 IDH2 TIAM2 FCRL4 SYTL2 TRABD FAM76B NMRK1 SATB1 FOS HBS1L PMCH CAMK2D RGS6 SEPTIN11 SERPINE2 PLXNC1 HERC1 PKIG CD28 LIPJ G3BP2 FGF2 PLIN2 BCL9 PROX2 PLCH1 TMPRSS12 FOXJ3 PTPRD PMF1-BGLAP PTK2B CRYBG1 MED30 RDH13 NAMPT URB2 PRDM15 DYNLT3 USP25 SRPK2 CEACAM6 KCNJ2 ENPP5 LGMN URAD ZNF438 GDF10 GZMB APAF1 CEMIP2 IL17A AEBP2 CALD1 ANKIB1 STK39 GNA14 CCL22 ARHGDIB CHST1 ITGBL1 PALLD STIM2 INPP4B PLEKHA7 EYA3 DTNBP1 TBC1D4 UBASH3B BSN MACF1 MLIP CAVIN3 RFPL4B LMNTD1 BCL11B TXNDC5 ATM ABHD17B ST6GALNAC3 ATF7IP ACKR5 MAST2 RELN BAG4 SHC4 COX6C SMARCA2 SGK3 ZNF609 DNAJB5 FAM133B PLCL2 FGF7 LRMDA NOL3 LSM14A CKM SFR1 DEFB129 ITGB4 ZNF784 KDF1 RABGAP1L FOXN2 CAMK1D LAPTM4B ERC1 TMEM65 SLC6A6 ADAM23 VGLL4 CCDC70 WNT7A FTO USP48 SLC9A2 PSMB1 ELF1 B4GALT6 MLLT3 DOCK10 PACSIN2 PTPN14 PLEKHG6 EGLN2 HHLA2 MPHOSPH6 SPRED2 NSMAF QTMAN EIF4E3 TACC1 TADA2A GRIK4 FNDC3A CD226 LMO7 SRBD1 NPBWR2 CHMP4B RAB30 NEDD9 RGCC ITGAM ARHGAP17 ELAPOR2 TMPRSS11E EXOSC1 P2RY14 OCIAD2 SLC24A2 PRDM1 PLK3 MGAT5 FAM184A PPP2R5C WWC1 TBL1X TRIM8 HGF ZNG1E NEDD4L COL21A1 RGMA DDX10 NUDT16L1 FMN2 OR10T2 ANTXR2 HES1 ARL13A LCP2 QSOX1 PTPN4 CCN6 EFCAB9 DCP2 LMTK3 BACH2 DHRS9 GCSAM DOCK9 FMNL2 EMB DARS1 CDS2 TBC1D1 HINT1 IRF6 TNIP1 DNAJB6 TRIB1 OASL SMIM3 PPP2R2D RGL4 QPRT LRIG1 GMPR GLS TIMP4 DNAJC15 PATJ NDFIP1 EPHA1 CBLB ZNF397 RBM44 ANXA6 PMFBP1 SAP30BP CLUL1 ENO4 FOXH1 ITPR2 BAMBI CX3CL1 BMP2K LRP6 PARP11 PDE4D LACTB2 HACD2 FABP12 SPINT2 RBL2 EPCAM EML6 TTC39B SCN8A LMBRD1 TMEM191C AFG1L GNA13 IL26 ECH1 TNC SGCE WAC LDLRAD4 ADO PPP1R12B SOCS1 GNPDA1 COQ8A EBI3 ARHGEF6 GDPD5 KCNIP2 FNTB GRAP2 WDR81 RASA2 MTUS1 CD34 AKT3 RAB26 FICD HSPB3 MLLT10 CRB3 TPRG1 AREG LAMA3 CAPSL MAF CRYGD SRD5A3 PRKCH STX17 CUL1 LRIG3 CLDN23 FGD3 FTHL17 LRCH3 AEN GPR31 PTPN6 SLC16A10 EXPH5 PRKCB SLC22A15 PABPC1 POM121L2 LPIN2 PTPN5 ZFR VRK2 CBR3 KCND2 RNF24 ISG20 GPR4 IL2RA SNN GSE1 HACL2 HMGB1 DHRS3 EDEM1 ZNF100 CISD1 BCL6 OPRM1 STK24 EVL XYLT1 CNOT6L MPZL2 GNG4 ATP2C2 CALM1 TARBP1 DDX60L PIK3CG MAP7 TIAM1 MYH9 SRFBP1 CD200 ITGA2 ZNRF3 CCM2 PPP3CC JCAD CCDC66 GGTLC1 ZNF474 RHOV PRR12 PIEZO1 AGR3 CEP97 AFF3 FERMT1 NCF4 MEAK7 NARS2 ARHGAP15 SATB2 GABRA4 PHF19 ARID1B SOS1 HASPIN MYO1G RAB11A CHIC2 SMYD1 COL6A3 EIF4A2 FAM114A1 CSNK2A3 ACTL7A ACTN1 AP4S1 RTKN2 IL2RB WDR75 SPON1 TASP1 ZNF827 FAM3C CRY2 KLRD1 RAPGEF3 PPM1H CHRNB3 LPIN1 ZCCHC2 CHSY1 FAM107B FOXN3 HS3ST1 ATP9B RBM20 SH3BGRL2 TAOK3 KCNQ3 NEK6 ATP6V0A2 RAB40C EFCAB5 HIVEP3 GABBR1 STK26 IFT122 JARID2 AK9 XPO6 SYNC RAD23B SH3KBP1 PIK3C3 GIPC2 TOR1AIP1 ARHGAP5 KBTBD12 NFATC4 PTGS2 RUNX2 TLE4 CDH1 DUSP6

Column: pnas.2315363121.sd03.xlsx-L2_24-Unnamed_26
Genes (593): PIEZO1 LSR EID3 DARS1 MPHOSPH6 UVSSA PRKAR1A RAD23B PLXNC1 B4GALT6 PRKCH ZFAND3 WWC1 PRDM15 SYNPO2 SLC6A6 RHOV GCSAM RAB30 HIVEP3 SYNJ2BP-COX16 PMFBP1 ATP6V0A2 CLPSL2 LMNTD1 PIK3CG TADA2A PDE4D EXPH5 SERPINE2 HERC1 PTPN4 ABHD17B FMN2 FAM133B CISD1 ITGA4 EIF4A2 SCN3B KAT6B BMP2K XPO6 ACTL7A SMYD1 ATM CDK2AP1 ZNF827 COL21A1 FNTB FBXL22 DOCK10 PTPN14 CNOT2 SNN PLIN2 LDLRAD4 LGMN MTMR2 MYO1G DYNLT3 TRABD TM4SF20 SPINT2 WDR81 BANK1 HGF ANXA6 SMARCA2 MPZL2 CHRM3 EFCAB9 ARG2 TBL1X IRF6 HES1 EFCAB5 PMCH KCNK5 SHC4 TNC SLC24A2 ADAP1 KCNN4 SMIM3 PPP2R5C EEIG1 IL2RB CD226 LMBRD1 PARP11 FGF2 CPED1 AFF3 RGCC CCN6 MACF1 EPCAM EIF4E3 P2RY14 ZNF397 AK9 LCP2 EML6 ITIH6 FTO IL19 ARL13A NOL4L SCN8A EMB ARHGAP5 TMPRSS12 SOCS1 ELAPOR2 CDH1 RTKN2 LAMC2 WDR75 DNALI1 PALLD AEBP2 SPON1 OPRM1 CRYBG1 NAMPT ITGBL1 GABBR1 DYRK1A SRBD1 CALD1 TASP1 TLE4 NOL10 CBLB RGS6 NFATC4 KCNJ15 ITPR2 CAMK2D ACTN1 ZCCHC2 CRB3 TARBP1 CAPSL LACTB2 EPHA1 TMC4 SYTL2 ZC3H12C ARHGEF18 IFT122 FCRL3 ARHGAP15 ARHGEF6 ISCU TENT5A KBTBD12 IL2RA PPP3CC SKAP1 CTLA4 OGFRL1 CHIC2 AFG1L PPP1R1C MCOLN2 ITGAE IL21 PLCH1 RABGAP1L ITLN2 FCRL2 SCFD2 ZNF100 TAOK3 CLUL1 RFPL4B PPP1R12B HIVEP2 NMRK1 GDPD5 GIP FAM3C RAB40C NARS2 CABIN1 MGAT5 SH3KBP1 DSTYK GABARAPL2 TRIM8 FTHL17 TIAM1 PRTFDC1 CHMP4B CEMIP2 PRDM1 DUSP6 GXYLT1 LRBA NCF4 NEK6 IPMK CSGALNACT1 DDX10 STK24 PLK3 CCR4 SLC9A2 CCM2 TPRG1 TTC39B HMGB1 ENPEP PTPRO LRP6 CCL22 VCX3A ZNF609 USP25 CX3CL1 CKM RDH13 DCP2 CLDN1 TOR1AIP1 GZMB MCF2L2 ISG20 ARHGAP21 PABPC1 NME4 SCYL1 GIPC2 RAPGEF3 PATJ TNIP1 SFR1 NEDD9 GJA10 SRD5A3 CDS2 OR1F1 NUDCD1 CRYBG2 ZFPM2 PTPN5 CAVIN3 GNPDA1 PPP2R2D GABRA4 FOXN2 POLE4 SOS1 JAK1 KCNQ3 KCTD12 AEN TBC1D1 STAU2 STIM2 RGL4 PIK3C3 SAP30BP PTK2B GNA14 BCL11B PLS3 HEPACAM2 AGR3 C3orf18 ST6GALNAC3 MLLT3 PKIA GPBP1 PLCL2 ENPP5 UCP3 CAMK1D DEFB129 ADAM23 MICAL2 EVL MARCHF4 LAMA3 CBR3 ZNF438 QPRT SRP19 PKIG ECH1 FAM114A1 URAD KCNIP2 TAPT1 SIPA1L1 RBM44 IL26 UBASH3B F11R LRIG1 RAB11A GLS QSOX1 ANTXR2 BCL2L14 SRPK2 PHF11 GRIK4 HERPUD2 FICD VRK2 CHRNB3 SATB1 FAM9C CNOT6L STAT3 CCDC70 LMX1B RUNX2 FCRL4 LAPTM4B PDE4B ARID1A AKT3 DHRS9 MTUS1 URB2 KLRD1 CHSY1 GJC2 FERMT1 ARID1B OR10T2 FGD4 JCAD MAST2 GK CD28 STAM NSMAF HACD2 NUFIP1 CEACAM6 TMEM87B TBC1D4 NEGR1 ABHD17C MICU1 DNAJB6 SLC22A15 GGTLC1 TMEM65 LAMC1 ZNF474 BAMBI PGM2L1 LRMDA SFTPA2 CELF2 EGLN2 UBAC1 LARP1 GNG4 FOXJ3 TMEM156 QTMAN BACH2 RASA2 TXNDC5 FGF7 UBR4 MAP3K13 MLLT10 LRRN3 FMNL2 CRY2 NABP1 POM121L2 PMF1-BGLAP TRIB1 G3BP2 DNAJB5 ERN1 MEF2C ITPR1 GGTLC2 NEDD4L KCND2 TACC1 LPIN2 GZMK NOX4 SRFBP1 STK26 CCDC66 KCNJ2 C5orf58 NOL3 FAM234A HACL2 CALM1 ARHGAP17 ERC1 LIPJ ATF7IP SH3BGRL2 FABP12 ANKRD13A SPRED2 RNF24 REV1 PRR12 PSMB1 GSE1 ANKIB1 ATP2C2 EPHA10 MLIP GPR31 UGP2 NUDT16L1 PRPF40A SEPTIN9 STK39 PROX2 EBI3 TEX9 ARHGDIB CRB1 COX6C ARHGAP27 ABTB3 ZNRF3 XIAP ATP9B MYH9 NPBWR2 PRPF40B EDEM1 OASL HS3ST1 PTPN6 APAF1 PAG1 CUL1 ITGB4 GRM2 LSM14A NEMP1 VGLL4 FOS BCL9 LRIG3 SLC16A10 RAB26 HTT MEAK7 LPIN1 HBS1L IQANK1 BTLA KIF23 HHLA2 TNKS BSN AREG FNDC3A ELF1 SGCE RASGEF1B TLR5 EXOSC1 TMEM67 MED30 PRKCB CALCRL FGD3 MAP1A IDH2 LMO7 LRCH3 PHF19 ST14 FRMD4A PLCL1 MARCHF7 RGMA ZBTB10 GMPR ARHGAP32 HLA-G ZNG1E FOXH1 ACKR5 TMEM191C PTGS2 GNAI1 MAP7 PFDN1 WNT7A COL6A3 STRA8 TMPRSS11E RASAL1 PTPRD HASPIN LMTK3 SGK3 BAG4 TIMP4 RAB31 CSNK2A3 STK38 STX17 HMHB1 MAF OCIAD2 ZFR INHBA SPOCK2 CRYGD SLC2A9 POLR2D HECTD1 CEP97 PACSIN2 MAP3K19 PLEKHA7 ZNF784 RAB27A RBM20 FAM107B HINT1 ITGA2 RBL2 FAM184A ADO MTX2 JARID2 DOCK9 DHRS3 ZBTB24 WAC NDFIP1 GDF10 LRRFIP1 SEPTIN11 FAM76B GNA13 AP4S1 HSH2D PTPRR TIAM2 CLDN23 COQ8A PPM1H DTNBP1 SLC7A6 RELN FOXO1 OTUD7B XYLT1 SYNC EYA3 HSPB3 PEX2 FOXN3 DNAJC15 HSPG2 CSF2 DDX60L MAST4 HMGCS1 INPP4B CAMSAP1 BAIAP2L1 ENO4 GRAP2 GPR4 SATB2 PPP2R2B KDF1 PLEKHG6 BCL6 CD200 ITGAM CHST1 USP48 CD34 IL17A WDR1 TNFAIP8
